Paper: PMC13754568
Source: Rummagene, which extracts columns of genes from supplementary tables. Genes are given as human symbols even where the study used another organism, and not in the table's order.

Column: 43587_2026_1242_MOESM11_ESM.xlsx-6B-symbol; 43587_2026_1242_MOESM11_ESM.xlsx-6D-symbol
Genes (18): COL6A2 COL6A3 CSF3 CTSC CTSS DAG1 HEXB HPX IFNL3 IGFBP1 ITIH3 LBP MYL3 PIGR PRG2 SDF2L1 ST6GAL1 TXNDC5
